Gene lists read by software from the paper's tables and supplementary files (Rummagene). Names were converted to human gene symbols, whatever the organism studied; row order is not kept.

Genes (8): ZBTB20, ADGRV1, C13orf42, STON1, FHIT, SUGCT, TP63, EIF4G3
Column: 12872_2019_Article_1002.nxml--Gene_symbol
Caption: delirium, and renal failure, and stroke is shown in the Additional file 6: Table S**2**  List of related SNPs. Summary of SNPs with lowest p-values, influencing known gene loci for each complication, adjusted for each complicationSTON1ZBTB20LINC00371GPR98AC074391.1LINC00871FHITSUGCTPHLPP2SNORA40EIF4G3HSPA8BBS9TP63RNU6-443PRYR2

Paper: PMC6345037
